Paper: PMC6250027
Gene lists read by software from the paper's tables and supplementary files (Rummagene). Names were converted to human gene symbols, whatever the organism studied; row order is not kept.

Column: BMRI2018-6456724.nxml--Code
Caption: evaluate nucleus size and shape irregularity. The description of these features is given in **Table 2**  List of morphometric features and their associated equationsF1F2F3F4F5F6F7F8F9F10F11F12F13F14
Genes (10): F5 ATP5PF F3 F10 F11 F7 F2 F12 F9 F8
